Gene lists read by software from the paper's tables and supplementary files (Rummagene). Names were converted to human gene symbols, whatever the organism studied; row order is not kept.

Genes (16): ALKBH3, ALKBH5, FTO, HNRNPA2B1, HNRNPC, METTL14, METTL16, METTL3, VIRMA, WTAP, YTHDC1, YTHDC2, YTHDF1, YTHDF2, YTHDF3, ZC3H13
Column: v1.xml-Table_1-Factor

Genes (6): ALKBH5, FTO, IGF2BP2, METTL3, YTHDF1, YTHDF2
Column: v1.xml-Table_2-Molecule

Genes (5): ALKBH5, FTO, METTL3, YTHDF1, YTHDF2
Column: v1.xml-Table_5-m6A_Target

Paper: PMC13584959
